Paper: PMC8417468
Source: Rummagene, which extracts columns of genes from supplementary tables. Genes are given as human symbols even where the study used another organism, and not in the table's order.

Column: Table_4.XLSX-suppl_table_4-Gene
Caption: the data and selected 16 novel candidate genes from 14 individuals (Figure 3C and **Supplementary Table 4**)  Clinical and molecular features of patients with de novo variants identified in the negative cohort. M, male; F, female; Y, year(s); M, month(s); D, day(s); AR, autosomal recessive; AD, autosomal dominant; XLD, X-linked dominant; XLR, X-linked recessive  Click here for additional data file
Genes (16): ARFGEF1 BCAR3 COL28A1 CPEB2 GCFC2 GPR158 KLHL29 MYO1C NUCLEOLIN PA2G4 POU3F1 SEPHS2 SLC35G2 TUBA1C UNK WDR87

Column: Table_3.XLSX-suppl_tabel_3-Gene
Caption: group (Figure 1). Clinical information of the patients was summarized in Supplementary Tables 2, **3**  Clinical and molecular features of patients with variants of uncertain significance (VUS) identify in the cohort. M, male; F, female; Y, year(s); M, month(s); D, day(s); AR, autosomal recessive; AD, autosomal dominant; P, positive; N, negative; nd, not determined  Click here for additional data file
Genes (7): KIF7 LMNB2 PRRT2 RELN SCN1A USP9X ZNHIT3

Column: Table_2.XLSX-suppl_tabel_2-Gene
Caption: seizures without DD/ID group (Figure 1). Clinical information of the patients was summarized in **Supplementary Tables 2**  Clinical and molecular features of positive patients with positive genetic diagnosis. M, male; F, female; Y, year(s); M, month(s); D, day(s). Diagnosis: BFIS, benign familial infantile seizures; CCHD, critical congenital heart disease; CPVT, catecholaminergic polymorphic ventricular tachycardia; DOOSE, Doose Syndrome; DS or DS-like, Dravet syndrome or Dravet syndrome-like; EAS, epilepsy-aphasia spectrum; EE, epileptic encephalopathy; FE, focal epilepsy; FFEVF, familial focal epilepsy with variable foci; GE, generalized epilepsy; GEFS+, genetic epilepsy with febrile seizures plus; GULT1-DS, glucose transporter type 1 deficiency syndrome; IT, immune thrombocytopenia; LGS, Lennox-Gastaut Syndrome; MMPSI, malignant migrating partial seizures of infancy; OS, Ohtahara syndrome; PKD, paroxysmal kinesigenic dyskinesia; RTT, Rett syndrome; TSC, tuberous sclerosis; WEST, West syndrome. FOS, focal onset; FS, febrile seizures; GOS, generalized onset; DD, Developmental delay: ASD, autism spectrum disorder. Treatment: ACTH, adrenocorticotropic hormone; CBZ, carbamazepine; CLB, clobazam; CZP, clonazepam; KD, ketogenic diet; LCS, lacosamide; LCT, L-carnitine; LEV, levetiracetam; LTG, lamotrigine; NZP, nitrazepam; OXC, oxcarbazepine; PA, prednisone acetate; PB, phenobarbitone; RPM, rapamycin; TPM, topiramate; VB6, vitamin B6; VGB, vigabatrin; VPA, valproate. AR, autosomal recessive; AD, autosomal dominant; XL, X-linked; XLD, X-linked dominant; XLR, X-linked recessive; P, positive; N, negative; nd, not determined  Click here for additional data file
Genes (41): ALDH7A1 AP4M1 ARID1B ATM CACNA1A CDKL5 DEPDC5 DLG3 EEF1A2 GABRA1 GABRB2 GFAP GRIN2A KCNB1 KCNMA1 KCNQ2 KCNT1 MBD5 MECP2 NF1 NPC1 NPRL2 PACS2 PCDH19 PLA2G6 PROKR2 PRRT2 RAI1 RHOBTB2 RYR2 SCN1A SCN2A SLC13A5 SLC2A1 SLC6A1 SPTAN1 STXBP1 TDP2 TSC1 TSC2 TUBB2B

Column: Table_2.XLSX-De_novo_variants-Gene
Genes (27): ARID1B CACNA1A CDKL5 DLG3 EEF1A2 GABRB2 GFAP GRIN2A KCNB1 KCNQ2 KCNT1 MBD5 MECP2 NF1 PACS2 PCDH19 PRRT2 RAI1 RHOBTB2 SCN1A SCN2A SLC2A1 SLC6A1 SPTAN1 STXBP1 TSC2 TUBB2B

Column: Table_2.XLSX-Incomplete_penetrance_variants-Gene
Genes (6): DEPDC5 GRIN2A NPRL2 PCDH19 PRRT2 SCN1A

Column: Table_2.XLSX-Inherited_from_affected_parents-Gene
Genes (6): GABRA1 KCNMA1 PROKR2 PRRT2 RYR2 TSC1

Column: Table_2.XLSX-AR_variants-Gene
Genes (7): ALDH7A1 AP4M1 ATM NPC1 PLA2G6 SLC13A5 TDP2
